Paper: PMC5356781
Source: Rummagene, which extracts columns of genes from supplementary tables. Genes are given as human symbols even where the study used another organism, and not in the table's order.

Column: oncotarget-08-2076-s003.docx-0-Gene
Genes (99): DOC2A SPTA1 CNTNAP5 ZNF721 LCE1D SUGT1 ADSS2 MYCBP2 CARS2 LCP2 ZNF208 GOLGA6L1 CAPSL ZNF682 CR1 RNF20 TPTE2 OR13C2 IRGQ DSPP ATXN2L AHNAK2 SUPT20HL1 TUBB PSG2 EP400 ITIH5 LARP4 RBMXL3 NFE2L1 ZNF91 TBX4 SOX6 MYO18A GAS6 DNAH9 ROCK1 LCE1B HLA-DRB1 ZNF90 GARNL3 TAS1R1 LILRA6 HERC2 CDC27 NLGN4X KCNN3 CFTR MST1 DGKZ PKHD1L1 ZNF468 UBE2J2 DLG5 MUC4 KLHL24 ZFP42 TGFBRAP1 TRIM49C ZNF253 AAK1 ADA2 SIRPA FAM47B ZNF701 WNK1 IFITM3 DAXX ZNF195 ZNF578 ZNF99 SCN11A SLC35G6 NUFIP1 PTCH2 ADCY8 ZNF430 KRT38 RGL3 TDRD6 KIF4B NBPF10 OR2T33 AMDHD1 PRR23A GAPVD1 ZNF675 OGFR CLIC6 C4orf17 ARAP2 CDKN2A OR10H1 LUZP2 PRR16 ATAD3B NHSL3 ZNF695 ZNF737

Column: oncotarget-08-2076-s005.docx-0-Gene
Genes (82): PABPC3 LURAP1L OR8S1 CTDSP2 CFTR OR13C2 ACVR1B UBXN11 ASTE1 CAND1 RBMX TBC1D2B PLCH2 ABHD17A UBTFL1 SFR1 FADS6 HTT EPSTI1 KRTAP5-1 GPR50 ONECUT1 AFF3 NOTCH2 PABPC1 SMARCA2 ZNF697 SH3PXD2A WNT16 ZNF471 ARFGEF3 KDM1A ZNF717 CEACAM19 HMCN1 TM2D1 KIF21A SNTB2 NUTM2A CIMIP2B CDKN1C ALB HBZ NR4A1 GGCX SCAF1 RPL22 TBP SETD2 TUT7 MUC6 ALAS1 PRG4 ATXN1 AQP12A MXRA8 GRIN3B ARID1A WNK3 FAM90A1 KRT3 ESRRA PCDHB12 TPRX1 BUB1 MESP2 NIPA1 OR4L1 RBMXL3 KDM6B MUC22 DPY19L1 NEFH HLA-DRB5 PDE4DIP VSIG10L EP400 FBXO10 KRTAP4-3 DSPP POP4 RP1L1
